Gene lists read by software from the paper's tables and supplementary files (Rummagene). Names were converted to human gene symbols, whatever the organism studied; row order is not kept.

Genes (24): ACTB, ACTN4, CAPZB, CD2AP, DSTN, FLNA, FLNB, GYS1, INF2, IQGAP1, LRPPRC, MYH10, MYH9, MYL6, NCKAP1, NDUFA11, NDUFS1, NUBPL, OXSM, PDLIM1, RPN1, SLC3A2, SLC7A11, TLN1
Column: mmc1.csv--gene_name

Paper: PMC11324823
